Paper: PMC8892369
Gene lists read by software from the paper's tables and supplementary files (Rummagene). Names were converted to human gene symbols, whatever the organism studied; row order is not kept.

Column: pnas.2110713119.sd02.xlsx-Sheet_2-Unnamed_9
Genes (392): SEC24A, AK1, SEPSECS, RPL37, GTF2H4, VIT, ISY1, RBX1, GMPS, PSMC4, TARS1, POLR2G, DDX41, RPN2, SRSF12, WRAP73, RPN1, RPS19, RPS3A, MCM5, PDCD11, RPL17, RACK1, HAT1, DHX15, UQCR10, RPL23, NDC80, MCM3, SENP1, HDAC1, TBL3, GTPBP4, MRE11, TRAPPC3, AURKB, EIF3C, H2BC21, ERH, GP2, SHOC2, DLC1, COASY, AQR, THOC2, TRMT61A, MAS1, PTBP1, RPL29, RPS10, TAF7, SDHD, CETN1, RAB6A, CCT3, DPM1, EIF3G, UQCRB, LGMN, UBP1, PARN, CNOT1, SUPV3L1, HMGB2, GLUD1, AHSA1, WIPI1, TIMM9, SASS6, SNU13, KRIT1, RAB2A, TRA2B, DNMT1, PTH2, COA5, MED7, PIKFYVE, CNOT2, SRPK2, BCKDHB, CCT6A, PABPN1, RPS11, WDR26, ELP1, BNIP1, FBN1, CDC40, GCH1, EIF3B, HMGB3, TPT1, SF3B3, RAD51, TRMT1, SUB1, DDX23, EIF4G1, STAT2, RPL34, SCD, MCM2, EIF3D, UTP6, POP4, CCT5, NUBP1, PARK7, PREB, POLR2B, SUPT6H, SNRNP27, SHPRH, SMARCA1, CCT7, RPS15, WRN, STK3, MCM7, CCT2, TSN, TMEM171, ZNF335, ADA2, DPH7, CLK3, FH, RPS9, ELP3, GLS, FLNA, GEMIN6, CCT4, NUTF2, XAB2, CNOT8, PIGA, RPL6, MCM4, EEFSEC, RPL27, HINT1, AIFM1, NELFA, HCCS, MYCBP, SF1, CHMP2A, HSPD1, YRDC, NCR1, RFC2, RBM34, POLR2I, BDP1, SRCAP, PRL, KDM1A, EXOSC3, ABCG2, DAB2, SNRPG, SEC63, PABPC1, POLR2K, BTF3, DDX19B, GARS1, SRP68, ADA, IMP4, DNA2, MPV17, GBP2, RRM1, PGM1, RPL36, AASDHPPT, MRPS17, AGBL2, RPL4, NEDD8, NMT1, BCKDHA, U2SURP, CFAP57, NFU1, COX14, UFD1, MYL12B, FLVCR2, PAM16, RPL22, PRPF8, UBE2I, CYP26A1, EXOSC10, HM13, DCP2, DBR1, ATPAF1, NEK1, PABPC3, DHX36, SKA2, EBNA1BP2, RAB18, TCP1, EIF5, RANBP1, SART1, MT-CO2, SMC1A, TKT, PRKG1, ORC2, RPS27, PDX1, SF3A1, TIMM17A, RPS26, SMC3, PNP, TGFBRAP1, SRSF4, CNOT9, ZDHHC3, CTPS1, GMDS, WDR36, GCN1, COX6B1, DBT, PRPF18, PCK2, CPSF3, USP39, POLR2E, DPH2, NTHL1, ORC1, SMC4, DHX38, EFTUD2, NPLOC4, UBE4B, SUPT4H1, ERCC3, LSG1, VPS53, UTP11, RPL21, ADSS2, RBM25, PPA1, PANK1, POLR2A, PSMC5, EIF3I, EIF3A, ZDHHC2, MMGT1, VWA1, ABCF1, CS, HSPA1A, DDX5, MCM6, ABCB5, DDX39B, FEN1, RPS21, MUS81, TSR3, SEC61A1, RPL35, PEPC, CCT8, RRS1, DNAJC5, VPS51, EIF5A, BRF1, TMEM147, ERCC2, PRPF19, SAP18, MED11, KIF11, PARPBP, WDR82, RPS18, BRI3, CTDSP1, INTU, MAK16, KDM1B, TAP2, SNRPD2, PRPF3, PSMC2, POLR1C, COG3, UTP4, PNKP, PRMT1, SNRNP200, ATXN3, PWP1, NAPRT, NCBP2, DMC1, UNG, RFC4, SMC5, GLRX, DKC1, DHX8, DPH6, NEK2, VPS35, SLU7, RPS4X, CWC15, EMC1, PRPF6, CTU2, PTGES3, CCDC124, ATG3, SMC6, PHB1, SDHB, PLVAP, RRP8, FCF1, DDX47, UBA2, WDR70, ATRX, PGM2, PIGQ, U2AF2, SRPK1, RPS12, RPL31, RFC1, UTP15, HAS1, GRWD1, CARM1, CDC50B, KMT5A, SRP54, BUD13, CDIPT, RRP36, PPP4C, NAB2, SPC25, CEP76, RSPH9, RTCB, MPHOSPH10, CYP19A1, NMNAT1, HPRT1, U2AF1, DIS3, HACD1, NEK3, CYTH1, EIF3F, ISYNA1, WBP11, MDH2, DDX60, TMEM43, CPO, ZRANB2, CPSF4, TGFBR2, SF3B1, SETD7, RPA1, AQP2, CHD1, DNAJC19, DNTTIP2, HMGB4, PSMD3
